Paper: PMC13668629
Source: Rummagene, which extracts columns of genes from supplementary tables. Genes are given as human symbols even where the study used another organism, and not in the table's order.

Column: jci-136-204701-s200.xlsx-Sheet1-Kinase
Genes (162): ABL1 ABL2 ACVR1B AKT1 AKT2 AKT3 ALK AURKB AURKC AXL BLK BMX BRAF BRSK1 BRSK2 BTK CHEK1 CHEK2 CLK1 CLK3 CLK4 CSF1R CSK DAPK1 DCLK1 DCLK2 DDR1 DDR2 DYRK1A DYRK1B DYRK2 DYRK3 DYRK4 EGFR EIF2AK2 EPHA1 EPHA2 EPHA3 EPHA4 EPHA5 EPHA6 EPHA7 EPHA8 EPHB1 EPHB2 EPHB3 EPHB4 ERBB2 ERBB4 FER FES FGFR1 FGFR2 FGFR3 FGFR4 FGR FLT1 FLT3 FLT4 FRK HCK HIPK1 HIPK2 HIPK3 HIPK4 IGF1R INSR INSRR IRAK1 IRAK4 ITK JAK1 JAK2 JAK3 KDR KIT LCK MAP2K1 MAP3K11 MAP3K19 MAP3K2 MAP3K20 MAP3K3 MAP3K9 MAP4K1 MAP4K2 MAP4K4 MAP4K5 MAPK10 MAPK8 MAPK9 MAPKAPK2 MAPKAPK5 MARK1 MARK2 MARK3 MARK4 MERTK MET MINK1 MST1 MST1R MUSK NEK1 NEK2 NEK9 NIM1K NTRK2 OSR1 PAK1 PAK2 PAK3 PAK4 PAK5 PIM1 PIM2 PIM3 PKD1 PKD2 PLK1 PLK3 PLK4 PTK2 PTK2B PTK6 RAF1 RET ROCK1 ROCK2 ROS1 RPS6KA1 RPS6KA2 RPS6KA3 RPS6KA5 RPS6KA6 SGK1 SGK2 SGK3 SIK2 SLK SRC SRM STK10 STK24 STK25 STK3 SYK TAOK1 TAOK2 TAOK3 TEC TEK TNIK TNK2 TSSK1B TTK TXK TYK2 TYRO3 ULK2 ULK3 ZAP70

Column: jci-136-204701-s201.xlsx-Sunitinib-Genes
Genes (70): ACP3 AMN1 BAHCC1 BCDIN3D C1S CALM1 CCDC32 CD99 CGREF1 CHCHD4 CIAO2B COPRS COX5A CTC1 CXCR4 CYBRD1 DNAI7 DOHH EMILIN1 FN1 GLCCI1 GON7 GPSM3 HACD4 HAUS7 HDAC9 ISG20 ITIH4 JAML KIAA0753 KIF3C KRT77 KRT78 LSP1 MAFK MED29 MGAT5 MOCS2 MRAS PAIP2 PANK2 PHAF1 PLD4 PNPLA5 POLR2D POLR2F POLR2I POSTN RAB43 RBM23 RBP4 REXO1 RNF168 SCMH1 SFXN2 SIKE1 SIPA1L1 SKP1 SLC35B1 SYNE2 TECPR1 TMCO6 TNFRSF11A TRAF4 TROAP TSLIG3C TTC21A ULBP3 UQCRH ZNF627

Column: jci-136-204701-s201.xlsx-XY0206-Genes
Genes (305): ABCA2 ACP3 ACSF2 ADA ADIPOR1 ADIPOR2 AGO4 ALDH3B1 ALDH6A1 AMD1 AMN1 ANKRD40 APOH ARHGEF18 ARHGEF40 ARSA ASB2 ASB6 ATAT1 ATF3 ATF6 ATP7B ATXN1L AXL AZU1 BAG3 BCAS3 BCDIN3D BCKDHB BTBD1 C14orf93 C19orf53 C1S CAMKK1 CASD1 CCDC177 CCL5 CCNB1 CCNB2 CCNF CCR1 CD151 CD300A CD300LF CD84 CDC123 CDC20 CDC25B CDC34 CDCA2 CDKN1A CEBPB CEBPD CENPE CENPH CENPO CERS1 CES1 CETN3 CFD CHD5 CHMP3 CHST11 CKS1B CLEC3B CNBD2 CNST COX6A1 CPAP CSGALNACT2 CTDSP2 CTNNB1 CUL9 CXCR4 CYB5A DAPP1 DGUOK DHRS1 DHTKD1 DNA2 DNAH12 DNAJB14 DNAJC15 DNPH1 DYNC2I2 DYNLT3 EDRF1 EMILIN1 ENDOD1 ENO3 ESPL1 ETS2 EVI2A EXO1 FADS1 FADS2 FAM194C FAM234A FAR1 FBRSL1 FGA FGG FLT3 FNDC1 FNDC3B FNDC9 FOSL2 FUCA1 GALT GLCCI1 GPT2 GSDME GSN H1-0 H3-7 HABP2 HACD4 HAUS7 HDAC5 HDAC9 HEXD HFM1 HGFAC HMGCL HMGN4 HMMR ICAM3 IFI16 IFT140 IGSF8 IL1RAP IL4I1 INPP5D IPPK IQCM ISG20 ITGB7 ITM2B IVNS1ABP JAML JUNB KATNIP KBTBD8 KIF21B KIF3C KLF13 KLHL18 KLHL36 KPNA2 LEPROTL1 LPO LRMDA LRP10 LSP1 MED10 MFAP3 MIB2 MID1IP1 MMADHC MMP14 MPV17L2 MRAS MRFAP1 MROH1 MRPL36 MTHFD2 MVP MZT2A NAB2 NDUFS8 NET1 NKD2 NKX2-4 NR2F6 NUDT14 NUDT22 OMA1 ORC6 P2RX1 PALB2 PBK PCBP3 PDCD4 PDP2 PHAF1 PLA2G15 PLAU PLAUR PLD4 PLEKHA3 PLEKHM1 PLK1 PNPLA5 POLD4 POLM POLR2D POLR2I POMP PPP1R27 PRELID1 PRELID3B PREX1 PRKAR2B PRKRIP1 PROCR PRR11 PSRC1 QPRT RAB43 RAB5B RAD18 RAD54B RAD9A RAP1GAP2 RASA4 RBKS RBM24 RCHY1 RCSD1 REEP3 REXO1 RGS12 RINL RNASE2 RNASEH1 RNF168 RUBCNL RYBP S100A4 SCD SEL1L3 SESN2 SH2D3C SH3BP5L SHCBP1 SIRT3 SKP2 SLC20A1 SLC25A28 SLC27A5 SLC2A3 SLC33A1 SLC37A2 SLC38A1 SLC38A2 SLC38A5 SLC39A14 SLC4A7 SLC7A11 SMPD1 SNAPC3 SNX20 SNX24 SPAG5 SPATS2 SRXN1 SSBP2 ST3GAL1 STAR STARD8 STAT2 STX17 TAPBPL TDRD7 TECPR1 TGFBR1 THBD TIFA TIMM17A TIPIN TMCO6 TMEM175 TMT1A TNFAIP2 TNFAIP3 TNFRSF10D TNFRSF8 TRAF4 TSKS TSLIG3C TSPAN31 TUBB3 TUBE1 TYMS UBA7 UBE2S UBE2T UBXN2A UCK2 UGGT2 ULBP2 USP37 USP40 VGLL4 WASF1 WDR54 YRDC ZBTB33 ZDHHC17 ZER1 ZFP62 ZNF169 ZNF414 ZNF627 ZNF81

Column: jci-136-204701-s204.xlsx-GilR_somatic_mutation-Gene
Genes (544): ABCA12 ABCG2 ABL1 ACCS ACIN1 ACKR4 ACSM2A ACSM2B ADARB2 ADCY2 ADCY4 AFDN AGAP2 AGAP4 AGAP6 AGAP9 AHNAK2 AJAP1 AKR1C2 ALOX15 AMH AMY2A ANAPC1 ANKRD30B ANKRD36 APBB2 ARHGAP40 ARID1A ARID1B ARID3A ARID3B ASPSCR1 ATAD3B ATP2B3 ATRN AUTS2 B3GALT5 B3GNT3 B4GALT2 BAG6 BEND5 BHLHE22 BNIP3L BPTF BRD7 BRICD5 BTBD7 BTN2A2 BTNL8 C1QTNF9B C4orf50 C6orf89 CACNA1G CARNMT1 CASP5 CBARP CBL CCDC136 CCDC154 CCDC190 CCDC74A CCDC74B CCER2 CCND3 CCT2 CD14 CD300LF CDH16 CDH22 CDH23 CEP170B CEP192 CERCAM CGNL1 CHD7 CHGA CIMAP1C CLASRP CLCA4 CLEC18A CLSTN2 CNGA2 CNN2 CNOT9 COL18A1 COL4A6 COL7A1 COMMD8 COX7A1 CRYGC CTAGE4 CTAGE6 CTDP1 CTNNA1 CTPS2 CXCL5 CXXC1 CYB5R5 CYP2D6 CYP2E1 CYP2W1 DBNDD2 DBX2 DCHS1 DCP1A DCP1B DDX1 DHX34 DKC1 DLX2 DLX6 DNAJC1 DNAJC11 DNAJC25 DOCK3 DPYSL3 DST DTX2 DZIP3 EBI3 ENTPD2 EPHB3 EPM2AIP1 EPOR EPS8L3 ERICH5 F2 F9 FAM124A FAM162A FAM90A22 FAM90A23 FBXL5 FBXW10 FCGBP FFAR2 FGD6 FHIP2B FKBP11 FLG FLII FLT3 FOLR3 FOXD4 FOXD4L1 FOXJ3 FOXN3 FOXO1 FREM2 FRG1 FRG2 FRG2B FSCN2 FUT3 GABRA1 GAS2L1 GAS2L2 GBX2 GHDC GIGYF1 GIGYF2 GIT1 GLCCI1 GOLGA6A GOLGA6B GOLGA6L10 GOLGA6L2 GOLGA8F GOLGA8T GPR150 GPR25 GPR32 GPR37L1 GPR42 GPR50 GRIN3B GRM1 GSX1 GTF2F1 GTF2IRD2B GUCA1C GZF1 HCAR2 HCAR3 HCRT HID1 HLA-B HLA-DQA2 HLA-DQB2 HLA-DRB1 HLA-DRB5 HLA-E HLA-F HNRNPCL1 HOOK2 HOXA1 HOXB7 HOXD13 HOXD8 HPS6 HRC HRCT1 HRNR HTT HUWE1 ICOSLG IFI30 IGF2BP2 IGSF3 IGSF9 IL27 INHBA IPO9 IRF9 IRS1 IRS2 IRX6 JPH4 KANSL3 KCNMB3 KDELR1 KDM4B KIAA0930 KIR2DL3 KLHDC8B KLHL34 KMT2B KMT2C KRT14 KRT26 KRT38 KRTAP1-1 KRTAP10-6 KRTAP22-2 KRTAP9-1 KRTAP9-2 LEFTY1 LHX6 LIFR LILRA1 LILRA2 LILRA6 LILRB1 LILRB2 LILRB4 LIPF LMTK1 LMTK2 LRCOL1 LRP1 LRP10 LRP1B LRRC37A2 LRRC8D LRTOMT LTBP4 LZIC LZTS2 MADCAM1 MAML3 MAP3K2 MAP7 MAPKBP1 MARCKS MBD6 MCM7 MECOM MEI4 MEPCE METTL2B MEX3A MIEF2 MINK1 MROH6 MUC12 MUC16 MUC19 MUC2 MUC20 MUC21 MUC3A MUC4 MUC5B MUC6 MYBBP1A MYBPC3 MYEOV MYO7A MYOCD MYOM2 NADK NALF1 NAP1L2 NAV1 NAV2 NBEA NBPF1 NBPF15 NBPF26 NCOA6 NDRG1 NEK8 NFATC2 NLRP6 NMU NOB1 NOP9 NPIPB2 NPIPB4 NPIPB5 NR0B1 NRG2 NTSR2 NUDT14 NUDT8 NUTM2D OBSL1 OR10G4 OR10G9 OR11H12 OR13C2 OR1L4 OR1S2 OR2L3 OR2T2 OR2T34 OR2T4 OR2T5 OR2T8 OR4L1 OR52I2 OR5H14 OR5W2 OR7C1 OR7D4 OR7E24 OR8B2 OR8B3 OXR1 PABPC1 PABPC3 PAK1 PARG PARP4 PAXIP1 PCDH15 PCDH17 PCDH9 PCDHB11 PCDHB13 PCDHB4 PCDHB6 PCDHB8 PCDHGA11 PCNX2 PCSK9 PDX1 PDZD2 PDZD7 PEG10 PEMT PGBD5 PGM5 PHF8 PHLPP1 PI4K2B PIEZO1 PIP4K2B PKHD1L1 PLAUR PLCG2 PLIN4 PLVAP PNRC2 POM121C POTEE POTEJ POU3F2 POU4F1 PPARGC1B PPP1R14A PPP1R18 PRAMEF10 PRAMEF11 PRAMEF15 PRAMEF18 PRAMEF19 PRAMEF2 PRAMEF4 PRAMEF6 PRDM12 PRDM8 PRH2 PRRT2 PRSS23 PTH2 PTPN14 PZP QDPR RAD50 RAI1 RBMXL1 RCC1 RFPL4A RFPL4AL1 RGPD3 RGPD8 RHEBL1 RHPN2 RIMBP2 RPGR RPGRIP1 RPS6KA1 RRAGD RRP12 RRP9 RTTN RUSC2 SACS SALL1 SBF2 SCAF1 SCP2 SCRIB SDHA SETD1B SETMAR SH3RF1 SIGLEC8 SLC12A2 SLC12A3 SLC12A4 SLC24A1 SLC25A51 SLC45A4 SLC51A SLC7A8 SLC8A2 SLC9B1 SLCO5A1 SLFNL1 SLIT2 SMG6 SMPD3 SOBP SORT1 SPANXC SPATA31A1 SPATA31A3 SPATA31A6 SPATA31C1 SPIRE2 SPON1 SPTAN1 SPTBN4 SRRM2 SRRT ST6GALNAC2 SYN1 SYNGAP1 SYTL4 TAOK2 TAS1R1 TAS2R19 TAS2R30 TAS2R43 TBC1D3B TBCEL TCF20 TERF1 TFE3 THAP12 TICAM1 TM9SF3 TMC2 TMCC1 TMEM132E TMEM63A TNXB TONSL TP53INP1 TPCN1 TPR TPSD1 TRADD TREML2 TRERF1 TRIM41 TRIM73 TRIM74 TRIOBP TRMT13 TRPC4 TRPM5 TRPV2 TSHZ2 TSKU TSNARE1 TSNAXIP1 TSPEAR TTBK1 TUBA3D TUBB8 UBE4B UBQLN3 ULK1 UPF2 USP17L18 USP17L22 USP24 UTP3 VWF WASL WDR24 WDR62 WDR64 WFS1 WIZ WLS WRN WWC3 YIPF2 ZDHHC11 ZFHX2 ZFP30 ZIC2 ZMYM5 ZNF135 ZNF185 ZNF208 ZNF251 ZNF367 ZNF395 ZNF433 ZNF528 ZNF585B ZNF692 ZNF711 ZNF717 ZNF99 ZNG1E ZNHIT1 ZNRF3 ZP3

Column: jci-136-204701-s204.xlsx-GilR2_somatic_mutation-Gene
Genes (1095): AAAS ABCA13 ABCA3 ABCA7 ABCC6 ABCF1 ABHD1 ABHD17C ABI3BP ACAA2 ACACA ACAN ACKR4 ACSM2A ACSM2B ACTL7A ACTR10 ACTR1A ACVRL1 ADAM10 ADAM15 ADAM8 ADAMTS16 ADAMTSL1 ADGRB2 ADGRG4 ADGRV1 ADISSP AFDN AGAP4 AGAP6 AGAP9 AGL AGO3 AGRP AHNAK2 AIFM1 AIM2 AJAP1 AKAP11 AKNA AKR1C2 ALG5 ALKBH8 AMH AMN AMPD2 AMY2A ANGPT4 ANK1 ANKIB1 ANKRD30A ANKRD33B ANKRD35 ANKRD36C APCS APLP1 APOL1 ARFGEF1 ARFGEF2 ARHGAP23 ARHGAP39 ARHGAP40 ARHGAP6 ARHGEF10 ARHGEF18 ARHGEF2 ARHGEF28 ARHGEF40 ARHGEF5 ARHGEF6 ARID1A ARL13A ARMC5 ASB14 ASB16 ASNSD1 ASPNAT ASTN1 ASXL3 ATE1 ATG2A ATG2B ATN1 ATP13A4 ATP2A3 ATP8A1 ATP9A ATRIP AUTS2 AVEN AZU1 B4GALNT2 BAAT BACE1 BARHL2 BAZ1A BBS9 BCAR3 BFAR BGN BHLHA9 BLOC1S6 BLTP1 BLTP3B BLZF1 BMX BPIFB1 BPTF BRD1 BTK BTN2A1 BTNL8 C16orf90 C19orf18 C1QTNF9B C1orf167 C21orf58 C2CD2 C2CD4A C2orf81 CACNA1B CACNA1E CACNA1S CACNA2D3 CACNA2D4 CACNB2 CACNB3 CAMK2B CASC3 CASP5 CASP9 CASQ2 CATSPERD CBL CBS CC2D1A CCDC102A CCDC136 CCDC154 CCDC190 CCDC25 CCDC39 CCDC69 CCDC71L CCDC74A CCDC74B CCDC78 CCND3 CD177 CD22 CD63 CDC42BPB CDH24 CDH26 CDH5 CDH7 CDK2AP1 CDK5RAP2 CDK6 CDKL5 CDON CDRT15 CEMIP CEP350 CEP41 CFAP206 CFAP221 CFAP44 CFAP69 CH25H CHD1 CHD5 CHD6 CHD7 CHGA CHPF2 CHRNA10 CHRNG CIMAP1C CLDN11 CLIC3 CLSTN1 CLSTN2 CNKSR2 CNN2 CNTFR CNTLN CNTN6 CNTROB COL6A5 COL7A1 COMP COQ8B CORIN CPB2 CPD CPNE7 CPT1C CR1 CRLF1 CRTC1 CSF2RB CSNK1E CSTF3 CTAGE4 CTNND2 CTNS CUX2 CYP2D6 DACH2 DAGLA DAO DCAF15 DCHS1 DDX31 DDX49 DDX60L DENND3 DENND4B DEPDC5 DGKB DGKG DHCR7 DIS3L DKC1 DLC1 DLGAP4 DLL1 DLX2 DMXL1 DMXL2 DNAAF5 DNAAF9 DNAH14 DNAH5 DNAH7 DNAJA2 DNAJC16 DNAJC30 DNAJC5B DNAJC9 DOK4 DPYSL3 DRC5 DRICH1 DSG2 DSP DTX1 DUOX1 DUS1L DUT EBF3 EBPL EDRF1 EEF2KMT EFCAB6 EFR3A EGFR EGR1 EHBP1L1 EHMT1 EIF4G1 EIF5B ELMO3 EMC9 EMILIN2 EML6 EMSY ENTPD8 EOMES EP400 EPB41L3 EPHA10 EPHA8 EPHB6 EPM2AIP1 ERBIN ERICH5 ESPNL EXOC3 EXOC3L1 EXOC7 EXOSC10 F5 FAM111B FAM117B FAM120C FAM149B1 FAM171A2 FAM193A FAM204A FAM50B FAM8A1 FAM90A23 FANK1 FARP2 FAT4 FAXDC2 FBLN7 FBP1 FBXL3 FBXO22 FBXW10 FCGBP FCGR1A FES FFAR3 FGF22 FGF4 FHOD3 FIP1L1 FIZ1 FLG FLNC FLRT3 FLT3 FN1 FNBP1L FNIP2 FOXA2 FOXB2 FOXC1 FOXP4 FPR1 FREM2 FRG2B FRS3 FRYL FSD2 FSIP2 FTCDNL1 FUT3 FUT4 FUT8 FZD3 FZD9 GABPB2 GABRA2 GABRB3 GALC GALNT2 GAMT GANC GCN1 GCNT2 GFOD2 GGT1 GGT7 GJC2 GNPTAB GOLGA8F GOLGA8K GOLGA8M GOLGA8N GOLGB1 GP1BA GPAT2 GPATCH3 GPC1 GPC2 GPN3 GPR180 GPR27 GPR32 GPR42 GPR50 GPR68 GPRASP3 GPRC5C GPS1 GRB10 GREB1 GRID2IP GRIFIN GRIPAP1 GRK5 GSG1 GSTA1 GTF2IRD2 GTF2IRD2B GUCA1C GUCY2F GZF1 HAVCR2 HAX1 HCAR2 HCAR3 HCN2 HCRT HDAC4 HDAC7 HECTD2 HEG1 HFE HFM1 HGF HID1 HIPK4 HIVEP3 HLA-A HLA-B HLA-DQA2 HLA-DQB1 HLA-DRB1 HLA-DRB5 HNF4A HNRNPA0 HNRNPCL1 HNRNPCL2 HOXA1 HOXA11 HOXD10 HPSE2 HRNR HS6ST1 HSD11B1L HSD17B4 HSPBP1 HTR2A HTR3C ICOSLG IDNK IDO2 IFI30 IFI44L IFT43 IGFL3 IL16 IL32 INA ING4 INPP4A IPO9 IQSEC2 IQSEC3 IRF2BP1 IRS1 ISCU ISL1 ISX ITGA10 ITGB4 JAK1 JAML KANK2 KAT6B KBTBD6 KCNC2 KCNJ12 KCNJ14 KCNK4 KCTD16 KDF1 KDM3A KDM5B KDM5D KDSR KHNYN KIAA0232 KIAA1671 KIF16B KIF1B KIN KIR2DL1 KIR2DL3 KIR3DL1 KIR3DL3 KISS1R KLHL1 KLHL26 KLHL30 KMT2B KMT2C KREMEN2 KRT18 KRTAP10-6 KRTAP4-16 KRTAP9-2 KRTAP9-3 KRTCAP2 LAMA5 LENG9 LGALS7 LGR5 LIFR LILRA1 LILRA6 LILRB1 LILRB2 LMF1 LMO7 LMTK2 LMTK3 LNX2 LPAR1 LPCAT1 LRCH1 LRFN5 LRP1 LRP1B LRPAP1 LRRC31 LRRC37A2 LRRC4B LRRC7 LRRC75B LRRK1 LRRN4 LSP1 LVRN LYL1 LZIC MAGEB1 MAGI1 MAML2 MAN2B1 MAP3K11 MAP3K7 MAPK8IP2 MAPKBP1 MAST2 MCM3AP MDFI MDH1B MED12L MED13L MEF2B MEI4 MEP1A METTL2B MEX3D MGRN1 MIDN MKI67 MOB2 MPDZ MPPED1 MPRIP MROH6 MRPL23 MRPL44 MRPL54 MRPS18B MRPS27 MRPS5 MSH5 MSTO1 MTHFD2L MTM1 MTMR4 MUC12 MUC16 MUC17 MUC19 MUC20 MUC3A MUC4 MUC5AC MUC6 MXRA5 MYBPC2 MYC MYH9 MYO15B MYO19 MYO1E MYO1H MYO3A MYOF MYT1L MZF1 MZT2A NAA35 NACA NAE1 NAPG NAPSA NBPF1 NBPF14 NBPF15 NBPF26 NBPF3 NBPF9 NCOA6 NDN NDST3 NDUFB5 NDUFC2 NDUFV1 NEB NECTIN3 NECTIN4 NEO1 NEURL4 NFAT5 NFKBIA NICOL1 NIPA1 NIPBL NKPD1 NLRC5 NLRP4 NOD1 NOP9 NOTCH4 NOXO1 NPAS3 NPFFR2 NPIPB2 NPIPB7 NPW NR1I2 NR4A1 NRAS NRN1L NRXN1 NTN1 NTRK2 NUP210 NUP62 NUTM2D NVL OBSCN ODF1 OFD1 OR10G2 OR10G4 OR11H12 OR13C2 OR13C5 OR13J1 OR1D2 OR1E2 OR1L4 OR1S1 OR1S2 OR2T2 OR2T3 OR2T34 OR2T4 OR2T5 OR51Q1 OR52I2 OR52K1 OR5I1 OR8B2 OR8B3 ORM2 OSBP OSGIN2 OTOP2 OTUD7A OXR1 PABPC1 PABPC3 PADI4 PAFAH1B1 PALM3 PAQR9 PARD3B PARG PARN PARP14 PARP4 PAX4 PAXIP1 PC PCDH15 PCDH17 PCDH9 PCDHB11 PCDHB13 PCDHB3 PCDHB8 PCDHGB5 PCF11 PCLO PDE2A PDE4C PDE6B PDLIM1 PDP1 PDZD2 PDZD7 PDZD8 PGBD4 PGBD5 PGM5 PHF2 PHF20L1 PI4K2B PIANP PIAS1 PIK3C2B PIK3C2G PIK3R1 PIP4K2B PITPNM2 PKD1 PKD1L1 PLCD1 PLCG1 PLEC PLEKHA7 PLEKHG4B PLIN4 PLK5 PLPPR3 PLS1 PLXNA2 PLXNB3 PMM2 PNKP PNLIP PNP POC5 POLD1 POLG POLN POM121L12 POR POTEE POTEF POTEJ POU2F2 PPARGC1B PPIF PPM1E PPP1R10 PPP1R18 PPP1R37 PPP1R7 PRAMEF1 PRAMEF10 PRAMEF15 PRAMEF19 PRAMEF2 PRAMEF4 PRAMEF6 PRDM12 PRDX5 PRELID3B PREX2 PRG4 PRH2 PRKCSH PRKDC PROM2 PRPSAP1 PRR12 PRR14L PRRC2A PRRC2B PRRT1 PRRT4 PSMD12 PSMD2 PTPDC1 PTPN14 PTPN4 PTPRB PTPRC PTPRF PTPRG PTPRK PTPRS PUDP RAB40AL RAD50 RAD52 RAG1 RAI1 RAI2 RALGAPA1 RALGAPA2 RALGAPB RANBP10 RANBP3L RASGEF1A RASGRF2 RASGRP1 RASSF10 RB1 RBBP7 RBFOX3 RBM14 RBM23 RBM26 RBM28 RBMX RBMXL1 RCN2 RECQL5 REDIC1 RET RFPL4A RFPL4AL1 RGPD3 RGPD8 RHBDD3 RHBDF1 RHBDL3 RHPN1 RHPN2 RIMS3 RIN1 RND2 RNF145 RNF151 RNF225 RNPEPL1 ROR2 RP1L1 RPAP1 RPAP3 RPGRIP1 RPGRIP1L RPL28 RPL34 RPL7 RREB1 RRN3 RRP12 RTKN RTTN RXFP1 RXFP2 RYR1 SACK1D SACK1G SAFB2 SAMD9L SAMTOR SAPCD1 SAXO6 SBF2 SCAF1 SCAF11 SCAMP1 SCARF1 SCCPDH SCFD2 SCGB1C1 SCN8A SCUBE2 SCYL3 SDHA SEC16A SECISBP2 SELP SEMA6B SEMA6C SERHL2 SERPINA3 SERPINA9 SETD1B SFPQ SFTPC SGCZ SGPP1 SH3BP4 SH3BP5 SH3TC2 SI SIM2 SKIC2 SLAMF9 SLC13A4 SLC16A6 SLC19A1 SLC20A2 SLC24A1 SLC25A25 SLC25A35 SLC25A46 SLC29A4 SLC2A13 SLC30A3 SLC34A2 SLC35F1 SLC45A4 SLC5A10 SLC5A6 SLC6A18 SLC6A8 SLC7A13 SLC7A14 SLC8A2 SLC9A6 SLC9A8 SLC9B1 SLCO1B1 SLCO2A1 SLCO5A1 SLITRK4 SLTM SMARCA2 SMARCC2 SMC4 SMIM12 SNED1 SNTB2 SNX25 SOCS7 SOS1 SOX1 SOX11 SOX12 SP140L SPAG16 SPAG17 SPANXB1 SPATA20 SPATA31A1 SPATA31A3 SPATA31A6 SPATA31C1 SPATA31C2 SPDYE1 SPDYE6 SPINK5 SPIRE2 SPOCD1 SPSB4 SPTBN5 SPTLC1 SRP14 SRPK1 SRRM4 SSR2 STARD5 STEAP1 STK31 STX6 SUCO SULT1B1 SYNE1 SYNE2 SZT2 TAB2 TACC2 TARBP1 TAS1R1 TAS2R30 TBC1D10C TBC1D32 TBC1D9B TBX10 TC2N TCF20 TCHP TDG TDRD7 TDRD9 TELO2 TENM4 TERF1 TERF2IP TEX10 TFAP2E TFIP11 TFRC THAP12 THAP4 THBS4 TICAM1 TIGD2 TKT TM4SF4 TMC3 TMCO4 TMED6 TMED9 TMEM132C TMEM161A TMEM175 TMEM191C TMEM44 TMEM61 TMPRSS7 TNPO3 TNRC18 TNS2 TOP2A TOP2B TP53I3 TPCN2 TRANK1 TRHDE TRIB1 TRIM41 TRIM49 TRIM64B TRIM67 TRIM77 TRIO TRIOBP TRMT1 TRNT1 TRPM7 TRPV2 TSKU TSNARE1 TSNAXIP1 TSPAN10 TSPEAR TSPYL2 TTC27 TTC28 TTK TTLL9 TTN TUBA3D TUBB8 TUSC2 TYROBP U2SURP UBA5 UBE2G2 UBE2O UBE2V1 UCP1 UIMC1 ULK1 UNC13B UNC13C UNC5C USP17L18 USP17L22 USP33 UTP20 UTP3 UTS2B VASN VAV2 VCAN VEGFC VPS13B VPS4B VPS9D1 VSTM2B VSX2 VWA5B2 VWF WASF3 WDR24 WDR64 WDR86 WHAMM WLS WNK2 WRN WWC2 WWC3 WWTR1 XYLT1 ZAR1 ZBED4 ZBTB8B ZC3H12C ZCCHC8 ZDHHC11 ZDHHC15 ZFHX3 ZFP30 ZFPM2 ZIC2 ZNF182 ZNF185 ZNF236 ZNF316 ZNF385B ZNF395 ZNF41 ZNF410 ZNF433 ZNF45 ZNF462 ZNF550 ZNF571 ZNF585B ZNF668 ZNF672 ZNF697 ZNF711 ZNF717 ZNF787 ZNFX1 ZNG1A ZNG1E ZNHIT1 ZNHIT3 ZP3 ZRANB1
